Source: Rummagene, which extracts columns of genes from supplementary tables. Genes are given as human symbols even where the study used another organism, and not in the table's order.

Genes (7): ARMCX1, VASH1, COL10A1, TMEM43, BEX4, C1QTNF1, COL4A6
Column: ijms-26-08575.nxml-Table_2-Gene

Paper: PMC12429809
